Paper: PMC5789090 (part 1 of 3)
Source: Rummagene, which extracts columns of genes from supplementary tables. Genes are given as human symbols even where the study used another organism, and not in the table's order.

Column: 41598_2018_20210_MOESM11_ESM.xlsx-NBN_and_AN-Unnamed_0
Caption: S11
Genes (347): CISH, CDAN1, MBLAC1, CNOT8, SELP, SOCS3, TAF7, EPHA2, HSP90AA1, KBTBD4, ISG20L2, SPRY2, ETNK1, LRWD1, IER3, HTR2A, TAOK2, ZNF436, HSPA13, USE1, HK2, ICAM1, TMEM260, CREM, VEGFA, KIAA1958, SNRNP35, HAPSTR1, RP9, STXBP2, H1-0, GEMIN7, ATF6, PYGO2, NEDD9, GNPNAT1, GADD45A, ZNF576, TMBIM1, SOCS2, USPL1, SEH1L, SBNO1, UMPS, MAPK1IP1L, NCAPD2, NTAQ1, ARG2, ORC3, CARD6, MAP3K2, FBXL12, LITAF, PURA, ZBTB10, ZFP36L1, FAM43A, TOPORS, DSE, FOXC1, TCEAL1, NKTR, MCTP1, TXNIP, KLHL9, UQCC3, BHLHE40, PFKFB3, YTHDF2, PDE4B, SIRT1, CD83, RPS20, PHLDA1, ZNF263, ATF3, DORIP1, MT2A, RETREG3, NAMPT, DUSP5, KLHL28, PTBP3, TMEM126B, OSMR, RABGEF1, TMEM216, FAHD1, MRPL43, JMJD1C, MAPK14, TIFA, NFIL3, C5orf15, NDFIP2, SNX25, CHSY1, BET1, FZD5, JOSD1, FOSL2, GRHL1, SMARCAD1, THBD, KLF10, PRNP, IKBKB, TUBB4B, ACKR3, SLC6A4, EID3, METRNL, PRDM4, SGK1, TP53INP2, TSPAN14, MTRFR, SAT1, ATXN7L3, TIPE1, BAG3, RIPK2, SLCO4A1, JUNB, TNFRSF12A, COMMD3, RNF115, RGS1, SAP30, IRF2BP2, ADM, PCF11, MLYCD, TMEM70, TSC22D2, ZNF875, UCN, FAS, MAFB, SAMSN1, SLTM, TIPARP, ZCCHC8, ATF4, KIAA0232, NAB2, DGUOK, PELO, PABPN1, ALG9, MRGPRF, NRIP1, CDK8, C12orf76, C3orf52, IER5L, UBE2Q2, IER2, IFRD1, RMP64, IL6, TSLIG2, VMP1, PLAU, SDC4, TOR3A, FRAT2, ZNF208, CEBPA, IRF1, BAMBI, GCH1, NDST2, PTX3, BORCS6, ETS2, SWSAP1, NPY, SIK1, ZFAND5, SUGP2, DEF8, GANAB, ZNF281, RFXAP, ARL5B, NFKBIZ, PEX10, CCNB2, PYCR2, CENATAC, AFF4, TMEM51, ERO1A, CRISPLD2, ELL2, SLC39A6, CD164, LRRC47, ATE1, DDIT3, FAM50A, HSPH1, ZNF347, COG8, IL6ST, CH25H, ADGRV1, CEBPB, MTX3, FSTL3, PTGS2, INTS6, TAS2R14, CCDC71, PPP1CB, ZBTB9, JUND, STX6, TGIF1, MED7, PRKD2, HES1, NOP58, TMEM62, TIMM10B, SERTAD3, HS3ST1, ERRFI1, EPHA1, ITCH, PHF13, RAB40C, SACK1D, MCL1, HMOX2, GADD45B, PLK3, SRSF7, EXOSC3, EPM2AIP1, CDKN2AIP, SLC7A5, RTF1, UBL3, MRPS34, NSMCE3, NFKBIA, CXCL2, ADAMTS4, HOMEZ, ZNF518A, ABT1, PRDM1, LRRC42, MYC, OSBPL7, RNF19B, ACTR5, DDX28, RBM26, FBXO33, FITM2, CEBPD, MTERF2, DDR1, COL1A2, EGR3, EIF4A2, SPAG1, MCM2, ZC3HC1, TTC31, SLC1A4, HERPUD1, RELL1, PSPC1, MAP3K6, CXCL8, CIRSR, CSRNP2, TNF, NR4A1, SKIL, HYAL2, CERS5, RANBP2, ARL4C, IER5, ZFYVE16, IRGQ, NRARP, SKI, IL1R1, CTH, KLF4, PTPN2, TFPI2, IRAK2, EGR1, SARAF, HNRNPF, ETF1, MKNK2, TRIB1, CD14, RGS2, SPSB1, NIPAL4, MT1A, SLC2A3, NUP43, PTPN18, SLC37A3, ULK1, LSM10, TOMM40L, SAV1, UBC, FOXO1, TOB1, ZNF691, BTG2, CD46, B4GALT1, NAB1, MARCKSL1, CDKN1A, INHBA, ZFP36, SNAI1, CCDC8, ARID5A, KDM4A, APPBP2, HMOX1, GJA1, RCAN1, DNAJB6, CYB561D1, UBE2J1, SERTAD1, SPRY4, ANKZF1, MBD4, NDEL1, ATG101

Column: 41598_2018_20210_MOESM11_ESM.xlsx-NBN_and_AN-Unnamed_4
Caption: S11
Genes (625): AKAP13, STAB1, CHAF1A, RBM18, CCRL2, USP15, PRMT2IP, PDXK, DDX42, MCUB, MTHFD1, GRAMD1A, HIF1A, PHF5A, EEF2K, MAPRE2, GPRC5B, PDP1, UVRAG, SNAPC4, ST3GAL1, COQ6, SAP30L, CHKA, TBC1D20, CCDC32, PPP1R3B, TRAF3, SMIM3, CMTM6, GUCY1B1, ZGPAT, RNF19A, USP12, C4A, CIAO3, ZNF3, LFNG, CEP78, DUSP14, ELAC1, KLF9, S100B, LMO7, CYCS, CCN2, NFX1, PALB2, TRAPPC1, SLC39A14, ERG, NOSTRIN, CSNK1D, TRIM5, TCAIM, TMEM86A, ZNF133, USP36, NARF, FRY, SGMS2, LRRC8C, TUBA4A, TNPO3, NUCKS1, FZD2, PIK3IP1, ARHGAP18, PLEKHF1, SOD2, APOBEC3G, MYO7A, PIK3AP1, BCL6, PHYKPL, PODNL1, FGF18, ZNF512, HK1, BET1L, PSMG3, TEP1, TIMP1, SP110, STK38, ERAP1, CCL2, DDX56, PTCD1, NIPAL1, TRMT13, PGBD1, MORC3, SLC7A1, NME1, RMND1, IRF9, BMPR2, HYLS1, IRF4, PLAUR, TAF1D, DNASE1L1, WDR6, CITED2, MUS81, GCLM, DUSP4, TXNRD1, PSMD12, RUBCN, TOMM5, RSPRY1, AKIRIN2, PXDC1, MTMR4, GALNT1, ZFP36L2, HMGCR, IPO5, NABP1, CTTNBP2NL, TNFRSF11B, RNF113A, PANK1, FYCO1, IL18, NFATC2, ZNF768, GPD1, ADCK5, UBE2E1, UBXN7, PTPN1, TMEM158, CCDC117, RFLNA, ZNF714, CD200, MRPL48, ZNF444, KIF2A, IFNGR1, INIP, ITGA2, AMD1, PARP9, SMARCA1, BIRC2, PTPA, MAPK8, CAVIN2, ZNF605, CSF2, IL1B, NRROS, ELOVL4, LMAN2L, ELF5, TNFRSF6B, SEC61A2, RGCC, CCDC190, HYCC1, GIGYF2, SPHK1, FBXO32, PRPF40B, IL1RN, STAT2, ASS1, COA6, PAN2, EEF1A2, PNKD, C5AR1, MFSD2A, TRMT1L, HSPA8, TGFB2, IDI1, PLAT, IL1A, RIOK1, DDX5, NDNF, HSPA4, NUFIP2, GTPBP3, OGT, EIF3J, ABI1, ANGPT2, EZH2, SRCAP, TLCD2, MXD1, MTG2, MARCHF6, TMEM140, PPP1R2, SS18L2, MLLT11, ZNF470, STX11, TPP2, PNP, TPSAB1, CHAC1, TNFAIP2, SOD1, NLE1, DONSON, NSUN3, FAM13A, ANKRD1, CD38, ABL1, USP19, TARS2, CREB1, CSF3, MSTN, C3, EAF1, EZH1, AZIN1, AMFR, CCNL2, ZNF613, CXCR4, PAFAH1B3, E4F1, CD247, UPP1, TGFB3, RASL11B, WDR45B, NFKBIE, AEBP2, TNFAIP6, DICER1, AGO2, CHCHD1, SMAD7, HMGA1, ESRP2, TELO2, BTAF1, POMT2, CALY, RNF103, TLR4, RCSD1, WDR43, PLEK, MOB3A, CLEC1A, ZNF341, DNMT3A, PPA1, ORMDL2, SPINT1, FLNB, ST6GALNAC2, GGCT, PFKFB4, ARRDC3, JRKL, AKR1E2, F5, CD44, NR2F6, PKDCC, MMAA, NDRG1, VASN, ACSL3, PPIF, CDC42, PRPF19, EFNA4, KIF15, SH3BP4, RBBP6, BCR, SERINC3, L3MBTL1, ZDHHC23, RYBP, CASP3, HR, ATRN, ZNF90, LDLR, SMYD2, FBXO22, NFKB2, PDE4DIP, COA3, LMNA, NFKB1, BIRC3, SLC20A1, EMILIN2, UGCG, HBA1, GFPT1, UBE2S, DNAJB1, KCTD10, SLPI, CRTC1, TSC22D4, EPAS1, SLC7A6OS, TERT, CD68, PEX19, RALBP1, SNRPA, RPAP1, BATF3, FAM222B, PLEKHO2, METTL6, ATXN3, SLC38A2, TUSC2, FAM3B, FNDC5, ANGPTL4, TNFRSF10B, CD53, ABLIM1, FGF2, MARCHF3, BTBD1, MTMR14, TARBP1, BRD2, ODC1, UPF3B, VWA5A, SOX9, CPEB2, TEF, NDC80, DNAJB4, SLC41A1, ABTB2, HNRNPA2B1, MGST2, LCP2, PALD1, TLR2, ACBD4, NCOR2, DIS3L, NDUFS1, CHD1, KAT5, IL4R, GBP2, CDCA7, GATA3, CCDC34, CTCF, PHC2, CD40, RDH14, KYNU, LCAT, SLC35D1, SLC3A2, IL33R, TSEN2, TUBB3, ARF4, RDH10, CXCL5, MLH3, JAKMIP1, INTS8, HHEX, DNAJB9, MAP2K3, FIBIN, EIF4G1, MAOA, MXI1, PICK1, PATZ1, EFNB1, RIOX2, KRT8, POMC, DDX21, FGFR1, ARHGEF18, ACSL5, TOX4, GLUL, HBP1, EBI3, FMNL3, SRPK1, ZFP1, TADA2A, RNMT, ZBED5, QTRT1, MCTS1, ZNF496, DESI2, ELL, TNFRSF18, DUSP6, FAM219B, RPS4X, OBI1, EIF5, RASSF5, DAB2, CCDC134, CHD6, NFYC, PELI1, IL1R2, RREB1, WDR37, SEPTIN9, DAPK3, CDO1, SQSTM1, ZNF445, NDUFV2, HOXA4, TNFRSF1A, ARID5B, DDX54, WWP2, UBE2A, TSPYL4, SLC11A2, ERVW-1, KCTD12, METTL14, CLIC4, VPS18, CSF1, ZNF45, CPTP, PRUNE1, MAFG, MEN1, CNOT2, FCGR1A, TAMALIN, BCL2A1, TSC1, SENP8, PDE4D, CLDN1, SEC14L1, NUBP2, S100A9, ATP2A2, BOLA1, TROAP, KIF26A, PTP4A1, SPOUT1, MPV17, FEN1, ZC3H10, PLAGL1, IL6R, DYNC2LI1, FHOD3, PPP1CC, CXCL16, CLDND1, PUS3, NMT1, NUDCD2, ASXL1, SUCO, HINFP, ZBTB14, SLC3A1, IPMK, ADAM33, DDX3X, CLEC4E, RIOK3, BAIAP2L1, EIF2B3, BMP2, IPO8, SIK2, CDC25B, NLRX1, B4GALT5, CDV3, TIPE2, SETDB1, ERI1, MT-ND1, PUDP, RBM3, C8orf58, ZNF428, SLC37A1, RELB, STK38L, BAZ1A, NUP98, VMA12, EMP1, TMEM161B, GJA4, NEURL4, RAB27A, TST, TARS1, SDHAF1, SBNO2, HDDC3, SMAD6, SCO2, EML1, RASA3, ITPRID2, IL10, SLAMF7, ULK3, ZNF706, IFNAR2, UGDH, EIF3A, AURKAIP1, ZFYVE26, SHISA2, DENND4A, MIOS, PLSCR1, MAPK6, LSG1, RAD17, TNNI1, HDHD2, ARL4D, TBC1D15, SMIM12, UBQLN1, GEM, CCL4L1, BAX, CHRND, ATXN7, ING3, TNRC6A, TAP2, EIF1, KNOP1, MRPS23, SLC16A5, ATP1A1, TLE4, ETV3, COTL1, CNPY2, TMEM42, NFE2L2, ZNF142, MAGEA1, ZNF581, LMO2, PDK4, IRX2, TMEM64, TUBD1, ELF4, CCDC125, CEBPG, PDLIM3, SLC25A33, HAUS2, NR4A2, OMA1, LPIN2, TCF19, DGCR8, NAT10, GALP, HOMER1, CD86, TCOF1, PAFAH1B1, MRPL44, HOXA7, PACS1, NCOA4, HERC4, PSMD11, IRF8, POLB, KATNBL1, PRKRIP1, SURF6, FGFR2, INSIG1, LTO1, SAC3D1, MYD88, C2orf68, FANCG, LIMA1, ERCC2, DDIT4, STK16, TAC1, ELF2, STK40

Column: 41598_2018_20210_MOESM11_ESM.xlsx-NBN_and_AN-Unnamed_7
Caption: S11
Genes (73): DEPP1, SKP2, IP6K1, CCN1, ACP5, PLK2, ATP5IF1, SPRY1, JUN, FLNA, LNX1, GRAP, RRAD, ENO3, TGFBI, PIK3R4, FTL, SDR39U1, NKX2-2, DUSP1, SBSN, TAF5, RHOB, EPB41L2, PI15, TARDBP, TSPAN6, TMEM119, FOS, CKS2, MRPL19, MYLIP, PPIP5K2, TM9SF2, ZCCHC10, TIMM8B, PLEC, ZNG1A, ADAMTS20, ADAMTS2, GATA6, LOX, ZMYM5, DDX19B, MICB, CALCA, RBM14, VAV3, DNAJA1, RBMX2, LMBR1L, PHYH, PPP1R10, AHR, CRYAB, LUC7L3, CALD1, SF1, JAGN1, SPON1, ZG16B, THBS2, CKAP2, EGFR, ADORA3, ADAMTS17, NALCN, LY6E, VHL, DOCK8, RNASEH2C, NLRP1, UQCR10

Column: 41598_2018_20210_MOESM1_ESM.xlsx-Gene_Expression-Unnamed_5
Caption: premature fetuses, near-term fetuses, newborn lambs, and adult sheep are provided in Supplemental Tables **S1**  S1
Genes (1080): TLR2, CAV1, LOX, TRIM37, SLC7A1, MBTPS1, HOMEZ, BTBD1, PTP4A1, RTF1, PALM2AKAP2, THAP4, ARHGDIB, STX18, DDIT3, EPAS1, TMEM259, OSMR, GADD45GIP1, ZNF691, SOX4, ZFP36L2, S100P, CASP3, MARK2, RALY, UBC, TM4SF1, MCM7, TOMM5, PLB1, EHMT2, RSU1, SIK2, CMTR2, MICOS13, EEF1A1, ISG20L2, SOD1, TGFB3, SIRT1, MIEN1, RTN3, STT3B, IL1R1, TNFRSF6B, CD44, HSPA1A, HPRT1, GALP, SENP3, ATP6V1E1, PDGFRB, NOL12, FADS2, MBOAT7, ZMYND11, SPOP, HERPUD1, BHLHE40, ZYG11B, SYMPK, DDX19B, KLHL9, PODN, PRKD2, NUDCD3, PYGO2, IFI35, HDGF, ERRFI1, APP, SLC3A1, TIMP3, ATOX1, HMCES, PPP1R10, HBP1, HOXA7, MAN2B1, SKA2, CPTP, AFAP1L2, SS18L2, ADNP2, ANAPC13, NAB1, NEURL4, PLEKHO2, PKP4, ATAD2B, HR, PREP, COMMD6, EFEMP2, UPF3B, NCOA4, DYNLT3, NFKBIA, GGPS1, IDH3A, IER5L, QSOX2, SEPTIN8, LSM10, CTU2, ZC3H10, SIK1, STARD3, PSMD11, CTSZ, GOSR1, SNRNP70, NFE2L1, CITED2, PURA, SERTAD1, TSPAN14, ALOX5AP, ARPC4, THBD, C12orf76, EFHD1, MAPRE2, QTRT1, TGFB2, DNAJB1, ZNF106, KAT5, JUNB, TMCO6, BBIP1, RNF113A, CFDP1, BIRC2, NFE2L2, SNAI1, CD55, DUSP1, GRN, RAD9A, U2AF2, STRN4, DOHH, CEBPA, KLF13, NEDD9, ETV3, CDAN1, MYL6, IL1A, SOCS2, LMAN2L, KDELR2, FKBP5, PPIAL4A, ZNF75D, TOB1, MPZL3, HIGD2A, ATF3, YEATS2, SLC9D1, NAPG, WDR45B, SDHC, PABPN1, PLP2, ETF1, SUGP2, MIER1, ACTN1, TCEAL8, PPA1, NR4A1, XPC, PFKFB3, RP9, HMOX2, PFDN1, ARL4D, SPSB3, CETN2, VPS13D, PALD1, RASSF1, DBP, UBE2Q2, MRPS11, PNRC1, HSPA5, COX7A1, TTC31, CD14, MYC, TIMM8B, CCDC6, HNRNPUL1, B4GALT1, CCDC28B, ATXN2L, LGALS1, TNFRSF12A, LMNA, ACSL3, SNX9, PHYH, STX6, CD99, FOLR1, SAV1, HAUS2, NUDT4, PPP1CC, NSRP1, ABHD11, ATE1, CD83, NECTIN1, ARL6IP1, AKT2, GM2A, SPSB1, CRELD2, COL1A1, IRF8, PAG1, SDCBP, CXCL5, APLP2, MAP3K14, WDR38, HS3ST1, AURKAIP1, ZFAND5, CALCA, APOM, NNT, RPL35A, YWHAZ, RBX1, NDEL1, RRAD, SUN2, HSPA13, ZNF512, RPRD1A, LRRC1, PPP1R15A, SPOUT1, HIF1A, LPIN2, POLE4, CERS5, EGR3, TMBIM1, RPS15A, PSMD12, ADAMTS4, CREG1, NFYC, MYL12B, PFDN2, CCNT1, RPL32, ZFP36L1, CHD6, NMT1, RAD17, CNPY2, MTCH2, TGFBR1, IER2, CDKN2AIP, VGLL4, JMJD6, GADD45B, RAB11FIP3, FBXO31, TBC1D17, VPS26B, RNF19B, NRM, ELOVL4, GALNT7, ATP5F1E, DUSP5, THBS2, TMEM126A, CDS2, HK2, TP53I3, PAFAH1B3, ZCCHC8, PPIA, GOLGA7, ANXA3, ORMDL2, SLC75A1, AP2B1, IL4R, COX6B1, MED7, SSRP1, WRNIP1, PSMB1, SH3PXD2B, MAPKAPK2, PCM1, TRIM8, ZNF444, CREB1, GADD45A, F5, VMP1, ZGPAT, RCC2, SCP2, UBL3, PSMA6, THY1, TRANK1, PHLDA1, TNF, MTMR7, SKI, DST, MOB3A, COX17, TXNIP, NUP98, ASXL1, UQCRB, NECTIN2, KNOP1, DALRD3, ZCCHC3, EIF4G1, TACC1, RPS7, ATP7B, NTN4, ACSF2, COX11, ECE2, PSME1, ARRDC3, RBMX2, MBD4, TXNDC17, CDC25B, PTEN, CPSF6, FAM222B, HMGB1, TIE1, VASN, CTDSP2, MRPS34, TMC6, HOMER3, NTAN1, ARHGEF1, ANXA6, UBE3A, GTF3C5, LIG1, PSPC1, FBXO33, HSPA4, MALT1, SEC16A, PRKCSH, ARIH2, HLA-DMA, NUDCD2, ZC3HC1, HSPH1, LDLR, RRS1, MTIF3, MMP2, MRPS6, CUL4A, IPO7, NDUFV2, MAPK12, RNF115, AP3B1, IKBKB, VAMP8, PPIL1, HDHD2, SNRNP25, EIF4EBP1, USP12, BANF2, CALML4, UGCG, PDIA3, SQSTM1, PARP14, SRPK1, EIF2B3, PIP4K2A, CERCAM, BTBD7, BCL2, DHX40, HNRNPK, NFKBIZ, UROD, TMEM51, NFAT5, RGS1, DGKH, RPLP2, HERC4, PUS3, MRPL48, ELN, LPP, UBAP1, HAPSTR1, CDK5RAP3, MCTP1, SNRPG, OAZ2, STAT6, SAP30L, TOMM7, SLC39A6, SLC38A2, VWA1, RPL15, NR3C2, MUC1, DPP7, ICAM1, GGTA1, TUBB3, NBR1, PSMB7, SPON1, TMEM260, EFNB1, SPRY1, CXCL8, FOS, MTHFR, TRIM47, SLCO4A1, APOBEC3G, IRF2BP2, SLC7A5, SBDS, SMIM12, PCLAF, BMPR2, IP6K1, WRN, PHF5A, ADCK5, GRM4, SAMHD1, AGK, EGLN3, SREBF2, LSM7, POLR2H, RELB, SLC20A1, ALG1, PLEC, RPS20, TMEM126B, RPS26, TMEM248, RDH10, HNRNPF, FKBP9, FOXC1, DAPK3, SERTAD3, ALG9, STK38, ZC3H11A, BCL7B, DESI2, PEX19, PRPF19, SURF6, ETNK1, KLF4, DCAF5, TEP1, PCF11, AP1M1, CHCHD5, HSPA8, FXR2, CNOT9, SNRPA, RHOB, TMEM161A, RPS29, PHYKPL, FOXO1, INTS3, DEXI, NKTR, DYNC1H1, MCL1, MLLT11, PSMB3, FOSL2, CRKL, CDH13, RNF149, MT-ND1, DNAJC14, SMIM11, ENG, EIF1, SWSAP1, PDE4B, RNASE6, TNFAIP2, IER3, IRF9, TIFA, PIM2, MTCH1, COL1A2, BBLN, EMILIN2, EZR, GABARAP, MGLL, ADM, CHCHD10, MAPK1IP1L, PEG10, TBCD, ATF4, CLPTM1, HNRNPUL2, ATRN, CHMP4C, EPHA2, AEBP2, DNAJC11, TOR3A, NR2C2, INO80C, SEH1L, CD68, PPP1R3B, LMF2, CCL2, SEPTIN9, MGST1, PSENEN, RXRB, ELP2, MRPS23, NDFIP2, TBC1D15, NUCKS1, SCIN, MIOS, HSF1, USP36, LIMA1, TARDBP, NAA50, RAD23A, DENR, ARHGEF40, IRF1, STAR, CNP, UQCR10, CD40, FANCG, IPO5, HSPBAP1, NUP205, WDR46, PDXDC1, TNFRSF11B, C19orf53, TOPORS, RERE, NDUFAB1, FRK, IL1B, RPL13A, AKIRIN2, USP5, DDR1, HK1, LITAF, GRAMD1A, SLC40A1, CCNL2, SHISAL2B, INPPL1, STK16, PTPMT1, ORMDL3, TSC22D4, SOCS3, CEBPG, UBE2G2, SMO, HMMR, SLC6A9, TIPE2, FAHD1, TUSC2, SLC35B1, MYLIP, TAP2, POLDIP3, HYLS1, LUC7L3, E4F1, GGA1, TRAPPC5, LYRM7, TTC9C, SF3B6, TST, ZMAT2, BAMBI, CTSB, TRPM7, RARS1, GCH1, NALCN, MLLT1, LAMA5, LOXL1, SEC61A2, HMGN3, AFF4, SPCS1, CAP1, CXCL16, ADH5, EPM2AIP1, PTPA, PPP2R3B, ZFHX3, SP2, TRIB1, ERG, COX5B, PRDM4, CCN1, MMD, ZNF496, SSR3, POLR1D, MRPL43, APH1B, KBTBD4, DNAJC19, UCHL3, NXF1, CSNK2A2, RNF103, RPS10, ZNF445, AZIN1, AP2A2, PYGL, ATP6AP1, FSTL3, DDX21, LONP2, GPM6B, ARG2, PNPLA8, NFKB2, MT1A, MAP2K3, NAA10, TRAPPC1, SEC24D, ARHGAP35, EIF3A, EPHA1, UBA5, AKAP13, AHNAK, NLRX1, MAP1B, JUND, ZNF875, ATP5MC1, NCOR1, DDX42, GEMIN7, STK25, ATG101, CLIC4, KLF10, SMPX, INIP, RGS3, POLR2I, UBL5, MAFB, CDV3, RNPEP, MCM2, TMEM131L, SPRY2, NR4A2, ATP2B4, PTPN1, CSNK1D, KCTD15, NUP43, LGALS3BP, NFIC, RNASET2, CTH, PARK7, SRSF10, RSPRY1, SLC41A1, HAUS7, BAG3, IGFBP3, CEBPB, GNL1, UNC50, DDIT4, ATP2A3, TADA2A, SELP, ANAPC16, BRD4, CHPF, UBE2J1, SPECC1L, MAFG, DCAF8, DIAPH1, ATG4B, DDX28, LRRC47, TPD52, MMAA, FCER1G, ANK3, MT3, ZC3HAV1, RPL37, ZNF347, ERH, DNAJC15, SLC27A2, MRPL24, JUN, THOC6, RMP64, IRF4, IL6, ZFP36, ZNF532, SPRY4, CYTH1, FAM162A, LLPH, PALB2, SEC14L1, TMEM216, EFS, SF3B4, PICALM, SCAMP1, GPX1, RIPK2, CDKN2D, CCDC124, TSC22D2, TXNL4A, BTG2, PPP6R1, ZFYVE26, ANKRD54, UGP2, KHNYN, GRHL1, DNAJB2, HNRNPA0, SMARCAD1, DNAJA1, EGR1, ALDH16A1, FITM2, ADAMTS17, BIRC3, TNC, DERL1, APPBP2, MRC2, CHCHD1, FBH1, GJA1, CARM1, ELOB, CRTC1, LY6G6C, HSP90AA1, PRRC2A, HDAC7, UBQLN1, ENPP2, TFPI2, SBNO2, GANAB, MTMR6, RASA3, CD3G, SGMS2, RCAN1, MRPL44, SACM1L, PTX3, EFHD2, CENPB, GPC1, CIRBP, DCTN6, CNOT12, CARD6, NAXE, BCL9L, CYB5R3, IPO8, DSE, EDRF1, SLC66A2, SF3B1, HMGCR, CYB5A, AP4M1, KIAA0232, PLK3, PLEK, ORC3, SLC25A33, POLR2G, ARLN, NOMO1, CISD1, TEF, ADAMTS2, SRP14, COPA, RAF1, SAMD4A, PUS1, LHFPL2, TIPARP, PBXIP1, SLC3A2, MED31, THBS1, TGIF1, NDRG2, GSTP1, LSM14A, ARL4C, KDM4A, WDR6, FAM13A, JAK1, MSN, TNFRSF1A, TMEM39A, YIPF2, TXNDC12, SUMO1, WWP2, COA3, TAF7, UXT, MBD1, C4orf46, TOM1, CD248, TRAPPC4, MAPK1, DNAJB12, MTHFD1, COPS9, JAGN1, IDH1, RPL11, ARID5A, RBM14, MPZL2, LSG1, BRD2, KAT6A, TFIP11, CUL7, PALLD, TMEM185A, COA6, CH25H, PCGF5, TBC1D20, MAPK14, BAZ2A, CREM, COMMD3, FHL3, TOMM40, CLCN6, CHAC1, UBA6, OST4, VHL, HBA1, EIF5, HDDC3, EMP1, CSF1, USE1, H4C7, PDE4DIP, TNRC6A, RBBP6, LARP4B, SLC37A1, PLP1, CCNDBP1, VPS18, MPV17, TMEM127, SAT2, ZNF263, COL7A1, NFIL3, PTCD3, BORCS6, VMA22, LAMTOR3, LTBP2, MRPL18, BLOC1S1, DDX54, DNMT3A, ETS2, RBM3, OSTM1, ABLIM1, CPLANE2, FAM43A, CHIC2, TMEM158, MGST3, STMN2, IFNA1, ACTR5, RBM42, TRIM50, ERCC2, UBE2S, CTTNBP2NL, FBXO32, PLSCR1, RPL36AL, SMAD6, CCL4L1, DDX6, ZBTB10, DHX9, ELL2, SF1, DYNC2LI1, SAT1, KLF2, JMJD1C, ADORA3, ABTB2, PMEPA1, BCR, EID1, CHRND, SERPINH1, MRPL34, FGFR1, EMC2, ACTR2, ADIPOR1, BAX, EIF1AD, NDST2, SDC4, ARHGEF2, ALDH6A1, BTF3, WDR91, ATL2, TSC2, SLC2A3, FUS, RIOX2, IER5, TSLIG2, CMTM6, CENATAC, TMEM129, MLH3, CISH, GNB1, DCXR, PELO, PPP6C, SLC39A7, MXRA7, PAIP2B, ULK1, ANAPC2, PRPF6, KLHL24, OSBP2, HSD17B12, HTR2A, ACSS2, ARHGEF7, WASF2, TUBB4B, ZNF99, ZNF436, NUP210, ZEB1, KCTD10, ATP2A2, PPARGC1A, SPA17, DBN1, PLAGL1, CAVIN1, PRRC2B, UQCC1, ECH1, GK, CEBPD, TMEM43, TOB2, FAM3B, PTPN11, CUTA, MMP14, SSBP4, ST6GALNAC6, PTGS2, GNAT2, ZFYVE16, SCAND1, IL6ST, COL3A1, APOD, UQCC3, CCRL2, ADD1, MITF, MT2A, NDST1, EXOSC3, MORC2

Column: 41598_2018_20210_MOESM1_ESM.xlsx-Gene_Expression-Unnamed_10
Caption: premature fetuses, near-term fetuses, newborn lambs, and adult sheep are provided in Supplemental Tables **S1**  S1
Genes (972): SPRY4, KBTBD4, TMEM42, CDAN1, SAT1, GNPNAT1, BOLA1, MAPK6, CERS5, OMA1, AMFR, NEURL4, FANCG, PKDCC, STK40, HR, SGMS2, MAPK8, PTPN2, DONSON, FOXO1, PCF11, NRARP, SAP30L, GGCT, LRRC42, RUBCN, BIRC2, EFNA4, FAM3B, TMEM64, PODNL1, EAF1, RPS20, EPAS1, PPIF, APOBEC3G, SDC4, BTAF1, C3orf52, LRWD1, CCDC71, ZNF263, FAM43A, AFF4, IL10, TMEM70, HYAL2, NDST2, KIF2A, FRAT2, NUFIP2, MAP3K6, PLEK, NUBP2, TMEM51, ACTR5, MIOS, USP12, KCTD12, VPS18, TUBB4B, ISG20L2, LRRC47, DUSP6, PSPC1, CSF2, CIAO3, TAF1D, SERTAD3, KIF15, RBM18, HIF1A, UBE2Q2, PLAU, PEX19, NLE1, TXNIP, ELF5, HES1, SLC25A33, SS18L2, ITGA2, FAM219B, ARL5B, TAC1, GALP, ZC3HC1, RIOX2, TNRC6A, PARP9, ADAMTS4, NIPAL1, MMAA, TBC1D20, EIF4A2, TSC22D4, GRAMD1A, ARRDC3, TERT, SLC3A2, DDX21, PTPN18, TAS2R14, BIRC3, EML1, NFX1, ARID5B, SLC3A1, GALNT1, MAPRE2, TXNRD1, LCP2, TNNI1, RIOK1, SOX9, EPHA2, TEP1, RNMT, SPAG1, CXCL16, PTP4A1, FAM13A, SLAMF7, MTRFR, PTPN1, SKI, IER5L, DENND4A, FGF18, SRCAP, HYCC1, BAX, TEF, TMEM216, SENP8, TUBD1, ETS2, DSE, BCL6, ING3, ZBED5, SPSB1, CD247, CSF3, PABPN1, IL1RN, DGCR8, USP36, ZBTB10, IFNAR2, GIGYF2, TGFB2, CXCR4, ARF4, RNF113A, CRTC1, TOMM40L, NAB2, KDM4A, CD44, OGT, RAB40C, UBXN7, ABI1, MORC3, GPRC5B, CREB1, PELO, NFYC, SAC3D1, IER3, CD164, SLC7A5, UGDH, NR4A2, EPM2AIP1, INHBA, PURA, RPAP1, SLC41A1, ANGPT2, DDR1, LMO7, PRPF40B, ZNF428, ZNF133, NPY, INSIG1, RNF19B, RAD17, CLEC1A, CHCHD1, MTMR14, ITPRID2, VMP1, GUCY1B1, GJA4, TSC1, C3, CD83, BAMBI, TOX4, TELO2, KLHL28, ZGPAT, DDX42, CHKA, B4GALT1, TGFB3, TRAPPC1, UBQLN1, CCL2, SMAD7, FAM222B, PPP1CB, PFKFB4, PPP1R2, TMEM62, AMD1, TMEM158, GLUL, IL1R2, ANKZF1, EPHA1, CCDC34, IRF1, HDDC3, CEP78, EXOSC3, CDO1, BET1, PRMT2IP, PHYKPL, TUBA4A, EMILIN2, IER5, EZH2, CD40, PTBP3, PIK3AP1, MYO7A, DDX28, RNF115, HMOX1, IER2, PLK3, ZNF691, LDLR, CSRNP2, VWA5A, NLRX1, PLEKHO2, DEF8, TRAF3, FLNB, ZNF281, ERCC2, ELF2, STAT2, NAB1, STK16, CD68, GEMIN7, GCLM, NFKBIZ, RANBP2, SLC7A1, ZFP1, SLPI, DIS3L, ACSL5, RBM26, PANK1, NFKBIE, IL6R, IRF4, IL1B, BTBD1, TNF, TRMT1L, SMIM3, CHD1, EBI3, KAT5, SLTM, DDX3X, ZNF3, AKR1E2, STK38L, DDX5, KLF10, TLR2, CDCA7, TNFRSF11B, MAPK1IP1L, TRMT13, KIAA0232, NSMCE3, SMARCA1, ZFP36L1, MARCHF6, CH25H, TSLIG2, ABT1, OSBPL7, SWSAP1, KRT8, EIF1, CCN2, FAM50A, BAZ1A, JUNB, MYD88, HDHD2, ERG, WDR6, NFATC2, SUGP2, ZNF90, PHF5A, PPP1R3B, ZNF470, ODC1, DDX54, NME1, TRIB1, CSF1, CNOT8, CASP3, SERINC3, HTR2A, PDK4, TMEM86A, DAB2, BMPR2, SLC2A3, LIMA1, TIMM10B, TIPARP, MAFG, TOMM5, CCNB2, SQSTM1, BAIAP2L1, ASXL1, SBNO2, FYCO1, CTCF, NR4A1, RIPK2, TNPO3, WDR45B, MCL1, LCAT, WDR37, STX6, SOD1, ZNF512, C2orf68, NFKB2, GBP2, PXDC1, RNF19A, UBC, SNAPC4, UPP1, ABL1, ESRP2, RGCC, TLR4, SAP30, DORIP1, HNRNPA2B1, RPS4X, OBI1, INIP, ZNF768, NRROS, FOSL2, TLCD2, IPO5, INTS6, CLIC4, IL1A, SGK1, ITCH, GPD1, IRAK2, ERAP1, RDH10, TMEM260, NDUFS1, UBE2S, CD53, SLC11A2, PSMD11, IRGQ, ARG2, MBD4, NAT10, BHLHE40, STK38, TNFAIP2, FBXL12, CEBPA, METTL14, SLC35D1, EGR3, RTF1, PYCR2, MRPL43, TGIF1, PTCD1, NFE2L2, ATP1A1, SRPK1, ACKR3, MCTP1, DESI2, EEF1A2, PGBD1, SIK2, HSPA4, ELOVL4, RABGEF1, SCO2, ZNF714, SLC37A1, HSPA13, PLAGL1, FRY, IKBKB, PHC2, LSG1, MKNK2, ZNF875, DAPK3, ATXN3, PIK3IP1, RDH14, CD86, HSP90AA1, NAMPT, DUSP14, PACS1, RCSD1, MFSD2A, METRNL, PATZ1, FIBIN, TNFRSF12A, TST, LFNG, LSM10, SEH1L, MEN1, SNRNP35, ALG9, FAS, BMP2, CYCS, TADA2A, SEC61A2, ATRN, CTTNBP2NL, FITM2, PICK1, PEX10, TARS1, ZBTB14, RASSF5, ATG101, TSPYL4, HNRNPF, RASL11B, TARS2, KCTD10, UBE2A, ICAM1, ZNF445, TAOK2, IFRD1, TMBIM1, IRX2, CXCL2, PFKFB3, ANKRD1, MOB3A, SKIL, RIOK3, NTAQ1, RCAN1, COL1A2, INTS8, FEN1, SERTAD1, CHAC1, MAFB, S100A9, ARHGAP18, SDHAF1, MGST2, MCM2, MUS81, PALD1, ZCCHC8, SLC20A1, HERPUD1, MRGPRF, EIF5, CENATAC, PAFAH1B1, MAPK14, PLAT, ATP2A2, KNOP1, WWP2, TMEM126B, MT2A, TIFA, CHRND, ZNF142, HMGA1, UQCC3, CNPY2, PAN2, TOR3A, ZNF576, MCTS1, FHOD3, CDC25B, HOMEZ, ACBD4, CARD6, USP15, POMT2, ADCK5, AURKAIP1, HBA1, ADGRV1, ANGPTL4, TIPE2, F5, PRDM1, PDP1, SLC39A14, ZNF496, TNFRSF6B, C5orf15, ETNK1, ATF3, SOCS3, DICER1, NUCKS1, AEBP2, CTH, CDV3, ACSL3, LRRC8C, TSEN2, IL18, LITAF, SACK1D, ADAM33, PLAUR, ATXN7L3, PAFAH1B3, KLF9, PNP, JUND, SP110, HK1, IRF2BP2, JRKL, TMEM140, EIF2B3, GTPBP3, OSMR, ZBTB9, SLC1A4, CSNK1D, ZNF341, C12orf76, MRPS34, TCOF1, FZD2, IRF9, EID3, VASN, CDK8, USP19, SRSF7, HSPH1, CXCL5, NDEL1, SAMSN1, ERVW-1, DDIT4, TOB1, RNF103, RFLNA, TUSC2, NOP58, CPEB2, TCAIM, FSTL3, HMGCR, SNRPA, MARCKSL1, TIMP1, IRF8, SLC38A2, CIRSR, CEBPG, HHEX, STX11, SEC14L1, NIPAL4, PTX3, SOCS2, MAOA, CCL4L1, MCUB, UMPS, HOMER1, MSTN, FZD5, CCDC117, PDE4D, PNKD, C5AR1, TMEM161B, WDR43, NDFIP2, RASA3, NKTR, CD38, LPIN2, CCRL2, MLLT11, S100B, CHSY1, POMC, ELAC1, QTRT1, B4GALT5, NCOA4, BAG3, NEDD9, PSMD12, IL4R, TNFAIP6, PRDM4, PLEKHF1, PPA1, DNAJB9, COA6, NUP43, ATXN7, IL6ST, UPF3B, BATF3, AKIRIN2, MAP2K3, HERC4, ELF4, KIF26A, CEBPB, MBLAC1, UBE2E1, LMO2, NDNF, CMTM6, NOSTRIN, NABP1, NFKBIA, ERO1A, RGS1, JOSD1, SMIM12, SURF6, ORC3, C4A, ARL4D, HAPSTR1, TP53INP2, EIF4G1, DUSP5, TTC31, KLF4, RREB1, PSMG3, FAHD1, TROAP, METTL6, NARF, IDI1, HINFP, RFXAP, ZNF444, NCAPD2, COG8, MAGEA1, THBD, MARCHF3, PLSCR1, MAP3K2, PHF13, GEM, CITED2, GADD45B, EFNB1, VMA12, ATF4, E4F1, AKAP13, NFIL3, DYNC2LI1, PRUNE1, MTHFD1, ORMDL2, MRPL48, ABLIM1, IL1R1, MRPS23, ZC3H10, ARID5A, IPMK, UBE2J1, EIF3J, SARAF, ST3GAL1, ADM, SETDB1, CPTP, DNASE1L1, ETF1, RALBP1, RMND1, CISH, UCN, SAV1, MLYCD, SELP, BRD2, SH3BP4, PHLDA1, BCR, JAKMIP1, ST6GALNAC2, ZNF581, BTG2, DDX56, CAVIN2, NUP98, PUDP, ELL2, CCDC125, SMAD6, DUSP4, SLC7A6OS, EMP1, FGFR2, MTERF2, FCGR1A, TPP2, ULK3, PRPF19, ZFYVE26, GJA1, EGR1, CALY, SLC37A3, SOD2, RBBP6, RELB, DNAJB4, ULK1, PUS3, TFPI2, DDIT3, CRISPLD2, FGFR1, PDE4B, CD14, PDE4DIP, IFNGR1, NDUFV2, ABTB2, PALB2, TSPAN14, ZFYVE16, SLCO4A1, KLHL9, ZFAND5, SEPTIN9, NMT1, SLC39A6, UVRAG, NCOR2, GADD45A, SNX25, LTO1, NSUN3, FMNL3, CDKN2AIP, TNFRSF1A, TAP2, ZFP36L2, EEF2K, HMOX2, SHISA2, ARHGEF18, MTX3, PELI1, JMJD1C, HS3ST1, ATE1, MPV17, USE1, C8orf58, ZNF208, RELL1, ELL, VEGFA, MXI1, TAMALIN, LMNA, GCH1, ZNF436, CXCL8, RGS2, HOXA4, HAUS2, ATF6, CLDN1, GFPT1, SMYD2, RBM3, IL33R, DNAJB1, ZNF518A, TBC1D15, EZH1, POLB, ERRFI1, COMMD3, CD46, CNOT2, SPHK1, MXD1, HSPA8, SMARCAD1, SPRY2, MT-ND1, TRIM5, UGCG, APPBP2, DNAJB6, CCDC32, PDLIM3, STAB1, CHD6, SIRT1, COQ6, CREM, L3MBTL1, PTGS2, GATA3, TNFRSF10B, HOXA7, SLC16A5, SLC6A4, BORCS6, MTG2, KATNBL1, FBXO32, TUBB3, TNFRSF18, CYB561D1, KIAA1958, CCDC190, SBNO1, RAB27A, FBXO22, NUDCD2, TAF7, STXBP2, TLE4, CCDC8, SUCO, SNAI1, H1-0, ETV3, IPO8, CD200, PYGO2, FGF2, COTL1, PPP1CC, TSC22D2, MED7, RETREG3, ZDHHC23, HYLS1, NDRG1, PRKRIP1, CCDC134, ZNF605, BET1L, TPSAB1, NR2F6, CEBPD, PTPA, FOXC1, CLEC4E, ZFP36, SIK1, ASS1, KYNU, CLDND1, AGO2, CDKN1A, DNMT3A, EIF3A, ZNF613, UBL3, MTMR4, CDC42, AZIN1, RSPRY1, USPL1, LMAN2L, MYC, ZNF706, GANAB, HBP1, FNDC5, HK2, TARBP1, ERI1, RMP64, ARL4C, GRHL1, NRIP1, MT1A, CHAF1A, ZNF45, TCF19, BCL2A1, TIPE1, SPINT1, ZNF347, SPOUT1, PRNP, PRKD2, YTHDF2, FBXO33, PDXK, NDC80, IL6, RP9, COA3, TOPORS, MRPL44, TCEAL1, MLH3, DGUOK, NFKB1, CCNL2, RYBP

Column: 41598_2018_20210_MOESM1_ESM.xlsx-Gene_Expression-Unnamed_15
Caption: premature fetuses, near-term fetuses, newborn lambs, and adult sheep are provided in Supplemental Tables **S1**  S1
Genes (420): KLHL28, RNF19B, SUGP2, UQCR10, SPAG1, IL6, PPP1R10, MTRFR, FBXL12, HMOX2, SDC4, SDR39U1, FRAT2, NOP58, VEGFA, TNFRSF12A, ZNF518A, HS3ST1, JUN, EPM2AIP1, MBD4, ARG2, ADORA3, ZCCHC10, JUND, ZMYM5, RCAN1, AFF4, ARL4C, TIMM8B, ADAMTS17, CDAN1, SELP, OSBPL7, TM9SF2, TTC31, CRYAB, ACP5, LY6E, ENO3, NAB2, PLEC, GRAP, NDFIP2, CXCL2, IKBKB, METRNL, EPB41L2, ZFP36, RBMX2, PFKFB3, ADAMTS20, SBNO1, ZCCHC8, EPHA2, TMEM51, ARL5B, UMPS, CIRSR, RANBP2, SLC7A5, HNRNPF, NIPAL4, MAP3K2, TMEM70, FZD5, FAM43A, PURA, C12orf76, ACKR3, SOCS2, DSE, PRKD2, LMBR1L, SPRY1, DGUOK, FTL, SAP30, GRHL1, CH25H, FOXO1, ACTR5, NALCN, CXCL8, ATP5IF1, CD46, ANKZF1, INTS6, PIK3R4, CERS5, LRWD1, ZNF691, ETS2, TARDBP, NAB1, FAHD1, FAM50A, MYC, DUSP1, TIMM10B, FAS, ZNF436, ZNF208, MT2A, MYLIP, SIK1, FOXC1, TIPE1, SIRT1, ZFYVE16, ADAMTS2, SKP2, EGR3, CCN1, IP6K1, BTG2, SPRY2, MKNK2, ALG9, HSP90AA1, PTPN18, ABT1, DDX28, SAT1, ETNK1, MAP3K6, SPON1, RNF115, UBE2Q2, RBM14, CENATAC, ZBTB9, GEMIN7, GADD45A, PRDM1, TP53INP2, IRF1, TAS2R14, APPBP2, TFPI2, PRDM4, NPY, ULK1, HES1, DOCK8, NAMPT, GATA6, ATF4, DEF8, HYAL2, DNAJB6, COG8, USPL1, ZNF281, NFIL3, PLK3, TIFA, TMEM260, SWSAP1, NKX2-2, NTAQ1, ZNF576, ATF3, TRIB1, EPHA1, STX6, RAB40C, PRNP, FITM2, FOSL2, MLYCD, CEBPD, TOMM40L, NDEL1, PHF13, STXBP2, CDK8, RTF1, VMP1, RP9, JMJD1C, RBM26, MCM2, IRGQ, NEDD9, ICAM1, ETF1, JOSD1, NLRP1, PTPN2, LITAF, RABGEF1, H1-0, TOR3A, CEBPA, ATF6, TSC22D2, TOPORS, HMOX1, ZC3HC1, PHYH, ZNF875, BHLHE40, GANAB, MARCKSL1, TMEM126B, RRAD, CDKN2AIP, EXOSC3, ATE1, TMEM62, ATXN7L3, PPIP5K2, CCNB2, ZBTB10, TXNIP, TOB1, KBTBD4, BAG3, NCAPD2, LNX1, ARID5A, TIPARP, GCH1, AHR, ZFAND5, MED7, IFRD1, DDIT3, NRARP, SPRY4, UQCC3, IL6ST, NRIP1, NDST2, SARAF, DDX19B, TSPAN14, OSMR, COMMD3, UBE2J1, KIAA0232, DORIP1, MAPK14, C3orf52, CISH, CKAP2, SLC6A4, KLHL9, ZG16B, SLC39A6, RFXAP, SRSF7, THBS2, TSPAN6, RNASEH2C, CALD1, RETREG3, CHSY1, ERRFI1, ITCH, PTBP3, EID3, PEX10, ZNG1A, JUNB, SLC37A3, MRGPRF, PLK2, LUC7L3, BORCS6, MBLAC1, DUSP5, PYCR2, FLNA, CEBPB, JAGN1, CD164, SLCO4A1, ADAMTS4, PDE4B, IER5L, MAFB, LRRC42, DEPP1, PABPN1, TNF, HTR2A, MCL1, HK2, CKS2, IL1R1, CREM, SLTM, LSM10, SPSB1, CSRNP2, CCDC8, BET1, PLAU, SEH1L, ADM, PPP1CB, BAMBI, CYB561D1, PYGO2, ERO1A, TCEAL1, FBXO33, RELL1, SAMSN1, SF1, TAF5, SERTAD3, UBL3, SBSN, VAV3, ORC3, TSLIG2, SAV1, ZNF263, ATG101, TAF7, SOCS3, EIF4A2, KDM4A, ADGRV1, NR4A1, GADD45B, MTERF2, THBD, COL1A2, UBC, HOMEZ, MRPL19, CD14, SERTAD1, MRPS34, NUP43, PI15, UCN, TUBB4B, HERPUD1, RHOB, ZNF347, KLF4, SNAI1, FSTL3, SKI, DDR1, TAOK2, SNX25, NFKBIA, SGK1, NSMCE3, B4GALT1, MAPK1IP1L, RPS20, TMEM119, KLF10, RMP64, CTH, FOS, RGS1, SLC2A3, PSPC1, HSPH1, TGFBI, PELO, CNOT8, EGFR, KIAA1958, VHL, IER2, PCF11, CD83, SACK1D, RGS2, MTX3, INHBA, MICB, CRISPLD2, C5orf15, DNAJA1, IER3, CALCA, RIPK2, NKTR, SLC1A4, NFKBIZ, ELL2, GNPNAT1, USE1, SMARCAD1, EGR1, ZFP36L1, HSPA13, SKIL, YTHDF2, ISG20L2, GJA1, MT1A, SNRNP35, IER5, PHLDA1, PTGS2, TGIF1, IRAK2, MCTP1, PTX3, CDKN1A, MRPL43, CCDC71, TMBIM1, IRF2BP2, HAPSTR1, TMEM216, LOX, CARD6, LRRC47
